Gene lists read by software from the paper's tables and supplementary files (Rummagene). Names were converted to human gene symbols, whatever the organism studied; row order is not kept.

Genes (8): TIPE3, SLC27A1, PMVK, ECI2, IDO1, GPAT4, PPT2, ACSM3
Column: Table_11.xlsx-Low_risk_correlation-gene; Table_10.xlsx-High_risk_correlation-gene; Table_12.xlsx-correlation_spearman-gene
Caption: Click here for additional data file

Genes (7): SLC27A1, ECI2, TIPE3, PMVK, PPT2, GPAT4, ACSM3
Column: fonc-13-1144430.nxml--id
Caption: consisting of IDO1, TNFAIP8L3, GPAT4, SLC27A1, ACSM3, ECI2, PPT2, and PMVK was constructed ( **Table 2**)  IDO1, TNFAIP8L3, GPAT4, SLC27A1, ACSM3, ECI2, PPT2, and PMVK consist the prognostic signatureTNFAIP8L3ECI2GPAT4ACSM3ID01PPT2PMVKSLC27A1

Genes (1219): HEXA, GDPD1, HILPDA, FAR1, CERS6, MCCC1, PRKAB2, CDS1, HADHB, AHCY, CSNK2B, AKR1B1, NUDT19, NRF1, LPCAT3, NUP50, MTHFR, COXFA4L3, PITPNB, ARSB, PLEKHA3, HMGCS2, MED26, SLC25A1, SLC44A4, CS, ELOVL4, PLEKHA2, VAC14, THEM4, MED17, MLYCD, SERPINA6, UBE2I, PIP4K2C, ZNF706, SC5D, PLIN2, GOT2, PTDSS1, OSBPL3, ADA, HSD17B13, MYBBP1A, INPP5J, APOA5, PCYT1B, GSS, TAT, CYP11B2, ATP5PD, AKR1C1, CERK, AMACR, ABCB4, AMT, NT5C, NDUFS8, ISCU, AK8, MTMR8, NDUFB3, LHPP, SGPP2, GNPAT, ACOT9, LPIN3, ENTPD7, UQCRH, PITPNM1, CROT, P4HA2, HACD1, PLEKHA5, MED27, SIN3A, MTMR4, IMPDH2, ENTPD6, IDH3B, CYP7B1, AGPS, TNFAIP8, ACADVL, PIK3C2G, PIAS4, INPP5F, DTYMK, FH, NME3, SAMD8, PIP4P1, ETFDH, ACOX1, MT-CYB, GCLM, PADI3, MT-CO3, FARSB, ZIC2, MED18, CYP2J2, CIDEC, G0S2, GGPS1, PLA2G1B, PLA2G5, GLTP, DLST, SUCLG1, CBS, PLD3, IDH2, ACBD6, MAOA, FABP6, ALOXE3, CIDEA, PLA2G4E, PLA2G4C, NDUFA10, PIK3C3, MT-ND4L, PINK1, ACOT12, CTSA, CRAT, BCHE, NT5C1B, SMARCD3, POLG, PITPNM2, VAPB, NDUFA12, ENTPD2, KDSR, UPP1, NEU4, ESRRA, PIK3R1, SLC44A3, SREBF1, THRAP3, MBTPS1, COX10, GPX1, ALOX12, GPAM, OCRL, GLUD1, MTMR9, PLGRKT, PRKD1, PPARD, SLC27A3, ETFB, BMX, MDH2, KCNN4, CRLS1, ARF3, ARSJ, DNAJC15, BYSL, PLEKHA1, HSD17B1, TNFRSF21, MBOAT1, PLD1, SUMF1, HIBADH, PEMT, BDH2, OSBPL8, FABP2, AGPAT1, ENTPD4, BMAL1, HMGCL, MGLL, PRKD2, SAT1, ATP5MC3, FABP4, IDI1, ETNK1, SMPD4, FABP5, ADH1C, COXFA4, PRKACA, DECR2, CYP27A1, SLC10A2, GLRX2, GSTM4, MT-CO1, PC, PEX11A, MAOB, ACADSB, ARNT, COXFA4L2, PTPN13, CYP4A22, GK2, TYMP, GLIPR1, ME2, ACACB, LPL, SDHD, IDH1, UTP18, TKFC, DGKE, ABCC1, NUP88, MED11, SACM1L, ATP5F1A, STARD7, AMPD1, AKR1A1, MT-ND5, PIK3C2B, COX7C, ASS1, HSD11B2, ACOT4, ACBD5, PLAAT4, HSD3B7, MTHFD1, GPAT4, PLK4, DHDH, ENTPD3, CDC45, ADH4, DGKG, NME2, ELOVL3, NOX4, AGPAT3, SPTSSB, PNPLA2, PNPLA4, MTFMT, IARS1, GBA2, LYPLA1, PPM1L, GMNN, FDX2, SPTLC1, MED29, FAR2, MMAA, RAB14, DHCR7, HADH, CHKA, CHD9, ACSL4, CMPK1, MED14, DLD, PLA2R1, GLDC, NFYA, SULT2A1, AOX1, UGT1A9, PLPP6, CPT1B, LARS2, NUDT15, SRD5A3, PDK4, EP300, DMAC2L, ACSBG1, AWAT2, PLA2G2F, GALC, NCOA1, PLA2G2E, SPNS2, PNLIPRP1, RDH16, DMGDH, SCD, SURF1, PLA2G2C, IDO1, TECRL, SDHC, CDK8, GPT2, TXNRD1, PPARA, DGKB, PCYT2, NR1D1, PTGES, MAPDA, POMC, FA2H, MOGAT2, NME4, INPP4A, BID, PNMT, PCCA, MED28, TCN2, MTM1, ITPA, NEU3, POLD1, STS, PLEKHA4, TPO, CPTP, CARM1, UCK2, ACOX3, ANGPTL4, LPGAT1, PIP4K2A, NT5C1A, NDUFV1, SMPD3, ATP5ME, POLG2, COX6A2, GDPD3, UQCRQ, GCDH, ATP5MC1, NT5M, MED31, DGAT2L6, MVK, ME1, NUDT9, LOXL2, SUCLG2, TXN, NDUFAF1, CYP4F11, LRP2, PDHA1, CYP2C19, STARD3, APRT, LSS, TYMS, ATP5F1C, DDC, PRKACB, INSIG1, FABP7, CUBN, AK2, HAAO, TPTE2, ALOX15, COX8A, CPNE6, ATIC, NDUFB6, CPNE1, E2F1, CERS5, ACOT11, ATP5MC2, PPP1CA, PTGS1, SLC25A17, CYP8B1, DCTPP1, CIAPIN1, AKR7A2, ACP6, MRTO4, FAAH, PRXL2B, NDUFS2, ALDH1L1, SLC25A5, SAR1B, UCP3, MED30, LPCAT2, APOA2, SLCO1B1, HSD17B4, DHODH, NEU1, ABCA1, ACER3, GPS2, ACER1, PIP5K1B, ENTPD5, RRM2, PIK3R4, CDIPT, UCK1, IDH3G, ALDH3A2, ACSL6, PLA2G3, UQCR11, AGXT2, HSD17B12, ILF3, DDHD2, PIKFYVE, FADS2, PNPLA6, MED24, LCAT, SLC27A2, STARD6, ARSH, ARG2, CSNK2A2, ALOX5AP, WDR93, PLA2G4D, PPT2, PI4KB, UCP1, RARS1, PI4K2B, MTMR10, ATP5PB, SLC25A37, AWAT1, PIK3R3, ME3, HACD4, ETFA, ECHS1, FDX1, NCOR1, HACD3, PLAAT1, LBR, ALOX12B, UQCRFS1, ABHD3, PCYT1A, NUDT1, CPNE3, ORC1, CERS4, INPP5K, MAT2B, COX5B, NDUFB5, ENTPD8, NDUFS5, PIP5K1C, ANKEF1, FITM2, ZBTB5, MED8, OSBPL9, PI4K2A, DECR1, MT-CO2, CYP19A1, SGMS2, NFYC, PLBD1, GAD1, MFSD2A, MT-ATP6, LIPH, PLA2G15, GMPR2, SYNJ2, NCAPD2, SGPP1, UQCRHL, SQLE, TIPE1, B3GALNT1, CYP4F22, CYP51A1, ABCB11, POLB, GLS, ACO1, NDUFS4, MED23, SDHA, NDUFA9, EPRS1, ALPI, GBA1, COX6C, THEM5, FOLH1, ALMS1, CYP7A1, ADSS2, DBI, MED4, GPD1, CDK1, COQ9, ETFRF1, ACAD11, HSD17B2, NDUFS6, CYP2C8, HTD2, ACOX2, NQO2, MCAT, HDAC3, SRPK1, UPP2, AGK, PLAAT5, CYBB, DHRS7B, RAN, TIAM2, PTDSS2, MAS1L, AUH, NNT, CYC1, ACSF3, ACOT6, ENPP7, PPP1CB, FABP3, HLCS, CYP2C9, TRIB3, PCCB, PHOSPHO1, ACAD10, CYP39A1, LTA4H, ALDH18A1, SLC25A13, AIFM2, NDUFS3, SLC30A10, CPT1A, AKR1C3, SUCLA2, KPNB1, EHHADH, PITPNM3, COX4I2, STARD3NL, DPEP3, HSD17B14, UPB1, GAD2, SP1, PRPS1, NUP155, NDUFB9, MT-ND2, CYP17A1, AKR1C2, FADS1, TECR, HPGDS, AFG1L, XDH, SREBF2, SRD5A2, ACOT7, PRKAA2, HPRT1, AK9, OXCT1, SPHK1, PRKD3, NDUFC1, BCAT1, NDUFB7, SLC25A18, SLC25A6, TDO2, ACOXL, PLA2G12A, AHCYL2, ACBD4, ATP5IF1, MPST, CYP2U1, RGL1, NR1H3, SEC24A, SGPL1, HMGCLL1, MED22, NUDT7, PLA2G10, LDHA, MED12, SHMT1, MED16, PUDP, MT-ATP8, ARSI, RXRB, CYP21A2, ASPH, AK5, MTHFD2, PON2, FIG4, RRM1, MTMR3, CSNK2A1, OLAH, SMPD2, PIP5K1A, ORMDL2, RXRA, MED13L, PSAP, ACHE, HSD17B7, SPHK2, NCOA6, DDX21, MMUT, GK, ARSK, MTMR6, MOGAT1, AHR, SHMT2, PLIN1, UGT8, GPX2, CSNK1G2, ACADL, TBL1X, GPD1L, MIGA1, SEC23A, SDS, NDUFS1, ADK, ACAA1, AGMO, MT-ND6, ATP5MG, ADH1A, CYB561, MED25, PNPLA3, PLA2G2A, SLC25A22, SLC27A5, DGUOK, LIPC, PIK3CA, SMPD1, PTGR1, NDUFS7, HNMT, GFUS, PHYH, CENPF, LIPI, DGKZ, INPP4B, PLAAT3, NUDT16, NDUFV2, FDXR, DHRS3, DEGS1, CERS1, COX7A2L, CPT2, INPPL1, FAAH2, MTMR1, MTHFS, PYCR1, GART, COX4I1, HACD2, ABHD4, CYP4B1, PDHX, EPHX2, AGT, ASAH1, NCF1, MORC2, AK4, OSBPL2, UMPS, MED1, CD70, HDC, UQCC3, TK2, DGKH, BAAT, ZNF490, NT5C2, ATP5F1D, NDUFA11, GLA, APOA1, CCNC, CYP46A1, COX6A1, CHKB, PLD6, AKR1B15, PLA2G2D, NDUFV3, SNCA, ARG1, PCK1, ALDH2, NDUFB8, ELOVL7, ALB, INPP5D, TSPOAP1, PLPP2, MED7, TPH1, CERS2, PIK3CB, FAH, TGS1, PLD2, FABP12, GM2A, PLAAT2, NDUFC2, MED19, CHAT, NT5C3A, RAB6B, GLRX, MBTPS2, MSMO1, GLB1, HELZ2, MT-ND4, COX15, ESYT2, CREBBP, ACAT2, PNPLA5, PLA2G6, NPAS2, PLA2G4B, PLD4, GPAT2, HPGD, ALDH4A1, CHCHD2, IMPDH1, CPT1C, NCOA3, AMPD3, CYP2R1, GGT1, SPTLC2, AKR1C4, DBH, MDC1, STARD5, SEC24C, ARV1, OSBPL7, ABCD1, GPD2, PLEKHA8, OSBPL6, DCK, GLUL, ACSS1, ARSD, AKR1D1, CYP4F3, PPAT, ALDH3B2, SEC24D, FTCD, GPAT3, OGDH, MED13, RAB5A, PNLIPRP2, NDUFAF2, PNLIP, MT-ND1, ESYT3, AOC2, DGKI, MECR, DUT, GPX4, NUDT18, PLB1, PLA2G12B, HSD17B6, ELOVL1, PIP4K2B, CBR4, B4GALNT1, MBOAT7, RRM2B, CHPT1, ASAH2, PECR, SCO2, SMS, NDUFA3, PTGIS, HSD3B2, FABP1, VARS1, DPEP1, ARNT2, LPIN1, ELOVL6, SRM, MOGAT3, IMMP2L, PTGR2, ATP5PF, ACBD7, ACOT2, CYB5B, UQCR10, ABHD5, LYPLA2, SCO1, PIK3R2, PON1, PIK3R6, AK6, EBP, AOC3, MIGA2, CDA, MTMR2, LIPG, GPCPD1, ALAS1, HAO2, ARSA, DNMT3B, LIPF, ELOVL5, ALG3, MARS2, TM7SF2, MED10, ACADM, LIPE, GGT5, CH25H, OSBPL5, SRD5A1, MT-ND3, ABCC3, CYP4A11, SCAP, ALDH1A1, IDI2, ACSBG2, SDHAF2, GUK1, NDUFB10, ATP5F1E, FAHD1, STEAP4, ORMDL3, DPYS, CERT1, PTPMT1, INSIG2, ACSL5, ORMDL1, SLC25A12, COX11, ARHGAP11A, GRHL1, NDUFA13, MID1IP1, PNP, GDA, SDHB, SAMHD1, SAXO6, GLYCTK, ELOVL2, COA6, GHITM, HIBCH, LPIN2, ADH7, PPARG, PPT1, AMPD2, WARS1, MAT1A, SNRPA, TK1, DNMT3A, CABYR, ACOT1, DNPH1, CYP3A4, SBF1, SAC3D1, AGPAT5, CYP4F8, PLA1A, DGKQ, BHMT, NUDT13, IFRD2, SPTLC3, ACOT13, DHFR, CCNB1, CYP24A1, SLC27A1, SLCO1A2, PIK3CG, FAM120B, PLPP3, CDK19, AGPAT2, CYP11B1, COX6B1, OTC, ADH1B, ENPP6, TSPO, SLC25A27, PIK3C2A, ATP5MF, RORA, MDH1, PGS1, NDUFAB1, SEC24B, PTGDS, PRKAG2, PPARGC1A, PIK3R5, MVD, PCTP, NDUFA6, ARSL, MTMR12, ARSF, ANKRD1, HMGCS1, ETNPPL, CD36, MED21, NDUFB2, CDS2, CTPS2, DPEP2, ACACA, ALOX5, SCD5, PKM, COX8C, DGAT2, ALDH9A1, ACOT8, PRPF38A, NME1, CYP1A2, NDUFA2, ALDH7A1, NEU2, PLPP1, COX7A1, ACAA2, ACSM6, NDUFB4, FDPS, PIK3CD, LPCAT4, CLOCK, PTGES2, HADHA, CTPS1, SPTSSA, SLC44A5, ALDH1B1, CYCS, CAD, SIN3B, MCEE, COX7B2, ACAT1, SCP2, METAP1, ACSL1, HAL, CPS1, PARK7, UQCRC1, CTH, SLC44A2, CYP11A1, CHDH, NCOA2, HMGCR, TIPE3, AHRR, PISD, JMJD7-PLA2G4B, MBOAT2, LTC4S, AK1, NCF2, NCOR2, MED6, SLC22A5, OSBPL1A, PLIN3, FHL2, DHCR24, OSBPL10, ACER2, OAT, ATP5PO, ARSG, CBR1, IDH3A, ACSF2, DDHD1, CEPT1, MED15, VDR, NDUFA7, ETNK2, DGKA, GSR, SBF2, HSD17B11, ECI2, G6PC2, SLC25A14, CERS3, DGKD, IER3, CYP2E1, SPEF2, ECI1, NT5E, PPP1CC, ESYT1, NSDHL, CEL, AGPAT4, SELENOI, CYP27B1, ACSM3, PMVK, AKR7A3, AACS, PTEN, NUDT5, MAPKAPK2, PRPS2, STAR, CYBA, PFAS, ASNS, SLC44A1, MTHFD1L, LPCAT1, NUP205, RAB4A, PTGS2, LGMN, ATP5F1B, ACSS3, UCP2, MTMR14, CYB5A, COX5A, TPTE, BDH1, SLC25A20, DEGS2, STARD10, OSBP, CYP4F2, NDUFB1, DGAT1, GOT1, FDFT1, SLC10A1, SUMF2, HACL1, SGMS1, OXCT2, PON3, ACO2, ALDH3B1, HSD11B1, COX7B, PLA2G4A, MTR, NDUFA8, HSD17B8, SUMO2, ADPRM, ALOX15B, TIPE2, ARF1, UQCRC2, PNPLA8, FASN, STARD4, HDAC2, MTMR7, NDUFA1, NDUFA5, TMEM86B, GDE1, DNMT1, DPYD, TH, TBL1XR1, UGCG, POLA1, DCTD, THRSP, FABP9, PTGES3, GMPS, GPSM2, ACADS, ADH5, LCLAT1, LHB, HSD3B1, DONSON, PLA2G4F, NR1H2, RUFY1, MED20, GDPD5, SEMA4B, COX7A2, MTF1, QDPR, NDUFC2-KCTD14, PHGDH, ACSL3, CYP1B1, VAPA, NR1H4, CYP2D6, ODC1, HSD17B3, GC, SYNJ1, NDUFB11, PNPLA7, UQCRB, GLB1L, PAICS, ENTPD1, PI4KA, MTRR, CAV1, PRKACG, ACLY, GK3, ADSS1, GMPR, AK7, PPARGC1B, CPNE7, SLCO1B3, TBXAS1, PLEKHA6, ADSL, ADH6, MED9, CYP1A1, INPP5E, SLC25A4, COX17, NFYB, OAZ1, HEXB, FITM1, CGA, UCKL1
Column: Table_1.xlsx-MRGs_list_1234-id
Caption: survival status. Additionally, MSigDB was utilized to obtain the 1234 mitochondrial metabolism-related genes (MMRGs; **Supplementary Table 1**)  Click here for additional data file

Genes (431): SLC25A27, COX5B, ALDH3B1, SHMT2, SNCA, GLS, ALDH2, COA6, PCCA, ATP5F1B, PLPP3, PLA2R1, NDUFA5, PINK1, ETFB, CHKB, ECI2, CPTP, GLB1, GPT2, NDUFB11, FHL2, ACSS1, SLC27A3, NDUFB9, HEXA, PMVK, THRSP, PRXL2B, NDUFS2, NDUFS7, LDHA, ACBD7, PLEKHA5, NDUFB6, GLUL, SLC44A1, TK2, FDX1, DPYD, STARD5, CYCS, MED19, TBL1XR1, PI4KA, HACD2, PLA2G4B, PIK3R1, SUCLG2, SRD5A3, EPHX2, NDUFV2, GHITM, STAR, NT5C2, CYP51A1, COX5A, COXFA4L3, NT5E, NDUFV1, MBOAT1, DDHD2, SLC25A1, HIBADH, ALDH1A1, ABCD1, HSD17B4, GOT1, PITPNM1, ASPH, GGT5, PTGDS, MED17, ACSF2, TIPE3, HSD17B8, MTHFR, ARG2, COX8A, SAC3D1, ENTPD6, OSBPL5, SRPK1, CYP4B1, SREBF1, CYP11A1, TIAM2, AHR, ENTPD2, PIP5K1A, CYB561, PON3, UQCRHL, GPS2, MDC1, PIK3R3, PNP, IDH3A, AOX1, ABCC1, PTPN13, ARV1, BDH2, SLC27A1, ASS1, PLA2G1B, MAOB, HDAC2, AGPAT5, FABP6, CPT1B, NDUFA10, SELENOI, UBE2I, ACOT9, CDS1, PITPNM3, HSD3B7, MTHFD2, ALOX5, TSPOAP1, LTC4S, ELOVL7, LTA4H, BCAT1, MT-ND4, CPT2, HSD17B1, ADA, ATP5PO, ORC1, UCP2, PLA2G6, ACOT4, ILF3, GPCPD1, HDAC3, MED24, CYP27A1, SMARCD3, SGPP2, FADS1, FABP4, PIK3C3, ELOVL1, MRTO4, GPD2, LCAT, AMT, HELZ2, DHCR24, NDUFA7, PLPP2, NDUFA8, STARD3, COXFA4L2, PKM, NDUFB1, GLIPR1, MT-ATP8, AKR1C1, ATP5F1A, AOC3, TKFC, SP1, PLA2G5, ACLY, NCOR1, ALAS1, PPARG, NUDT15, SLC25A14, ATP5F1E, ALMS1, ATP5F1C, NME3, RAB6B, CYP4F11, B3GALNT1, SDHA, SMPD3, PEMT, PPT1, PLD1, CYP2J2, SPEF2, VAPA, NQO2, ADH1B, CTH, SLC25A5, CPT1C, SLC27A5, DNMT3B, SLC25A20, MT-ND5, SDHC, CYB5A, COX6C, PLBD1, NDUFB2, ACAA1, ETNK2, CYP21A2, TNFRSF21, TXN, NR1D1, MT-CYB, TYMP, ESRRA, LPIN1, CBS, SLC44A2, GSS, AKR1C3, CYP2E1, PLPP6, POLG2, DECR1, FH, ALDH3B2, TGS1, SDHB, MTMR10, IDH2, PTGES, MT-CO1, PTGS1, FAH, DUT, NCAPD2, HEXB, IDO1, SLC44A4, CSNK2B, PLD2, MAOA, ALDH18A1, CDK1, ACSS3, SGPL1, UQCRB, ACADL, MBTPS1, UQCRFS1, MT-CO3, SCO2, NDUFA1, PRKD1, DEGS2, MVD, COX10, ACSF3, ACER3, COX7B, NDUFS5, GPAT4, TK1, NDUFB8, OSBPL9, EHHADH, COX7A1, GUK1, E2F1, DDHD1, BMAL1, IMPDH2, NDUFA13, AGPAT2, DPEP3, HNMT, ZBTB5, SLC25A37, PLEKHA1, NDUFB3, ADH5, BYSL, LSS, BID, DONSON, ALDH7A1, MED18, SBF2, GDE1, CEPT1, AK1, DCTPP1, MPST, COX7A2L, PITPNM2, ACADVL, HAAO, RRM2, GBA2, CDA, KCNN4, UGT8, HSD11B2, VDR, CDC45, ALDH1L1, COX4I1, GLDC, TSPO, TYMS, SQLE, AKR1C2, ELOVL3, PPARGC1B, GBA1, GOT2, TIPE2, CCNB1, PHOSPHO1, AMPD2, CYBA, PYCR1, AK6, SIN3B, MIGA2, PPT2, PLA2G2A, UQCR10, ELOVL6, ODC1, NDUFA9, COX11, ACOX2, NDUFA11, DGKA, PLA2G4C, ABHD4, ACAT1, CYBB, ATP5MC2, SBF1, GPX1, ECHS1, PIP4K2C, ARHGAP11A, NR1H3, FTCD, PIK3R2, DNPH1, ACBD4, TRIB3, ALOX5AP, IER3, RAB5A, NDUFB7, ACAD11, MT-ND6, COX6B1, LYPLA1, SRM, OGDH, ACSM3, ATP5PD, SDS, PTGIS, SGMS2, DDX21, FDXR, NSDHL, ENTPD7, MT-ND1, CERS5, PDHA1, MED20, ACACB, MT-CO2, ADK, ENPP6, NUDT19, ALG3, AK4, CAV1, CSNK2A1, GPAT3, HPRT1, UQCC3, APOA1, FARSB, NDUFA6, RORA, STARD7, PLK4, ACBD6, ALDH1B1, GLTP, PDK4, ZNF706, ETFDH, LYPLA2, CENPF, HSD11B1, PLGRKT, ARF3, CYC1, CHCHD2, DTYMK, ISCU, NDUFS6, JMJD7-PLA2G4B, GM2A, MDH2, DEGS1, ADH1C, ACHE, FAAH2, SLC25A13, ME3, PPP1CA, SPTSSA, FAHD1, SPTLC2, MED29, GSTM4, ANKEF1, DGKD, PNPLA7, ETFA, MTMR3, MARS2, NME2, GCLM, SLC22A5, HSD17B7, RXRA, DCK, PTDSS2
Column: Table_3.xlsx-Sheet1-Gene_Name
Caption: Click here for additional data file

Genes (6): ACSM3, PPT2, PMVK, SLC27A1, ECI2, GPAT4
Column: Table_14.xlsx-modelGene_ov_cor-gene
Caption: Click here for additional data file

Genes (7): SLC27A1, ECI2, IDO1, PMVK, ACSM3, PPT2, GPAT4
Column: Table_13.xlsx-Amplication_Deletion_input-gene
Caption: Click here for additional data file

Paper: PMC10226651
